Paper: PMC5600331
Gene lists read by software from the paper's tables and supplementary files (Rummagene). Names were converted to human gene symbols, whatever the organism studied; row order is not kept.

Column: mmc8.xlsx-Sheet1-Unnamed_2
Caption: Supplementary Material
Genes (16): ATRX, BAP1, DMAP1, EIF2B5, FEZ2, HAUS8, HNRNPC, NDUFB9, RPLP1, SAP30, SNX30, TPR, UBA1, UBE2S, UBN1, WDR74
